Paper: PMC3313905
Source: Rummagene, which extracts columns of genes from supplementary tables. Genes are given as human symbols even where the study used another organism, and not in the table's order.

Column: 2043-9113-1-36.nxml--Gene_Function
Caption: Taken together the results of all the studied subsets, summarized in Table **1**  Summary of the GO functions revealed for each gene setDAPK1BCL2L2DAPCASP1CDC25IL24KITMADDBCL2BIRC5IKBKEPPP3CC
Genes (11): KIT PPP3CC BIRC5 CASP1 BCL2L2 IKBKE MADD DAP IL24 DAPK1 BCL2

Column: 2043-9113-1-36-S4.XLSX-U1-Gene_Symbol
Caption: to be unchanged, Ui includes genes up-regulated, and Di includes genes down-regulated (Additional file **4**)  Additional file 4Gene subsets based on the formulations posed for resistance. The list of genes per subset as derived after intensity-dependent calculation of the standard Z-score, along with the intersections based on the formulations described in Methods  Click here for file
Genes (12): CENPF TNFAIP1 GSTP1 AIM2 PAAF1 CCN2 XRCC6 BCL2L2 ERCC1 MMP14 BDNF ERBB2

Column: 2043-9113-1-36-S4.XLSX-U2-Gene_Symbol
Genes (8): GMPS XRCC5 CUL2 CASP1 VIM TP53I11 MX1 DMD

Column: 2043-9113-1-36-S4.XLSX-U3-Gene_Symbol
Genes (11): CDH3 MMP3 LIF TGFB1 RARB MDH1 CTNNA2 MGST2 RAD23B FOS ENDOU

Column: 2043-9113-1-36-S4.XLSX-U4-Gene_Symbol
Genes (9): BCL2 CORO1A IGF2BP3 IFITM2 ARHGAP4 PRMT1 TOP1 HSPA4 KIT

Column: 2043-9113-1-36-S4.XLSX-U5-Gene_Symbol
Genes (12): CDH3 TNC BNIP1 KRT5 TBCC PPM1D DAG1 MADD TCEA1 MMP13 BIRC5 STK3

Column: 2043-9113-1-36-S4.XLSX-D1-Gene_Symbol
Genes (23): CDC25C GSS DLK1 DAPK1 AKAP12 IMPDH1 RAB40B HSF2 FGF2 F2R YES1 IRAG2 GSTM4 DAP FGF1 CASP1 RAB2A SEMA3C EIF3I PPARG PHB2 CSNK2A1 MGMT

Column: 2043-9113-1-36-S4.XLSX-D2-Gene_Symbol
Genes (17): UBA7 MCL1 G6PD ENC1 TRAP1 TNFAIP1 VDR CCN2 PDCD10 BMP6 SERPINB2 AKAP12 BMP5 PRAME IFNGR2 FGF7 CALCOCO2

Column: 2043-9113-1-36-S4.XLSX-D3-Gene_Symbol
Genes (22): COL6A3 CD86 TRIP6 JAG1 DAXX MMP9 BMP4 KRT4 ITGA7 MMP7 DAPK1 IL24 GNL1 GSK3B PLG DSP TYK2 NSMAF CDK5 ACVRL1 CD22 CEACAM1

Column: 2043-9113-1-36-S4.XLSX-D4-Gene_Symbol
Genes (19): CTNNA2 GRK3 GSTT1 BIRC3 CDKN2C CAV1 ITGAM MADD CDC123 CCND1 IFNG TXNRD1 NFKB1 SERPINB1 KDR CDK13 SLC25A5 BCL2L2 IFIT1

Column: 2043-9113-1-36-S4.XLSX-D5-Gene_Symbol
Genes (18): TRIM26 CD34 IKBKE PPP3CC KCNN3 TYK2 RAB40B CEACAM1 AREG KIT RCC1 MMP14 FHIT IRF3 SSR1 ENDOU IMPDH2 CELA2A

Column: 2043-9113-1-36-S4.XLSX-S1_S3-Gene_Symbol
Genes (421): DRG1 GDF10 NGFR LCK PAICS CDC37 MADD EGFR PFN1 PCSK7 CHGB KRT10 RCC1 IGF2BP3 CLDN10 GTPBP4 SOD1 CD59 RXRA CASP7 PMP22 LAMB1 TRAF5 GSTO1 KRT1 ITGB4 PDGFRA MAP2K6 GNLY BCAT2 GYPA IFI30 CAV1 BIRC5 PRAME NFIL3 ARHGAP4 RHOG SERPINB2 ARID4A DYRK2 ARPC2 BTG2 AMFR ITGAM CDC7 PRIM1 LNPEP BNIP1 CFLAR DNMT1 CDH18 RFC4 GRIP1 NUBP2 MAP3K14 MLF2 APC CUL2 KDR CELSR2 BMP5 TGFBI DFFA P2RY14 STK3 CELA3A ATP5PB PNPLA4 LRRC17 COL4A1 ARHGDIB STAM CCN1 TYR NINJ1 RPS5 TNF BMP1 SUMO1 LITAF CDH6 NRG1 GMFB RELA PTPN2 ITGAL PPM1D DENND2B CHL1 KRT18 TSG101 GRSF1 MAPK14 PA2G4 CNTN2 PMAIP1 CDC123 STK24 MX2 PLA2G7 NEDD4 RAC1 PRDX6 GYPB THBS2 TUBA1A IRF1 POMZP3 CD82 ELF4 CTSL SDC4 IL18R1 EFNA1 POLA1 IFITM2 TNC CDKN2C FGFR3 CD34 TPR IRF3 CEACAM6 ITGB5 RRAGA WT1 STAT3 NFATC1 PKMYT1 IL15 ACTA2 ODC1 ARHGAP1 ITGA3 NOMO1 IL1A MAP4K2 NOS2 ABCB1 DYRK3 DYRK4 EVPL TXNRD1 IFIT5 XPO1 ITGAE EDN3 HLA-DPA1 SERPINB1 LONP2 TFAP2C CASP10 PRDX3 PDGFA AP1G1 CDC34 FAS GAPDH INSIG1 PXN NFKB1 NME4 UBA7 TCEA1 CDK16 GSTT1 SFSWAP GSPT1 A2M IMPDH2 UMPS NOLC1 HDAC1 ADCY6 AMPD2 VCL RAD51 PLAT CSK TRAP1 PRKDC GNG10 PLK1 KCNN3 KRT19 XPC NME1 BCL7B SPINT1 GNAI3 EPHB6 GTF2H2 E2F3 HCAR3 AREG EFNB3 RBBP4 SEPTIN7 PLAU ALDOA STAT4 TP53 KDM5B GMPS GLOD4 EPS8 DNASE1L3 MET SLC25A5 GRK6 BRCA2 MYD88 PRKAG1 BIRC2 LDHA DPYD TBCC PDCD10 PPBP BMP6 RRAGB FGR FCGR2A CXCL12 ERCC5 KRT13 RAB36 KRT14 RHOH TFG STAT1 HBEGF MMP1 NFKB2 TOPBP1 DUSP8 GPR19 DNAJC15 CD9 RRM1 TP53I11 BAK1 MAPK6 BCL2A1 DMD MAPK7 TP53BP1 GRK3 ADAM9 CXCL8 SGK1 PTCH1 GNAI2 ALKBH1 STK25 CCND1 CXCL9 SLAMF1 THPO NFKBIA MMP12 PPP3CC CALCOCO2 ILK RHOA GSTA2 SH3BP2 EIF2S2 PTEN CGRRF1 KIT MAP3K4 MKRN2 ENC1 HSPA4 CDH17 MMP13 CDKN1B NTRK3 LUM RELB CXCR6 RAP1A MFNG LAMA4 COPS2 IL16 BSG LRPAP1 KRT20 CLK2 COL8A1 BCL2 CCND2 PTK2 COL7A1 SOD3 TUBA3C PNP STK4 CCNH MCL1 MX1 TOP1 LAMC1 MAPK10 VIM CDH2 COL16A1 TESK1 MDM2 EPHB4 UROS AXL HMGB1 SPINT2 CHEK1 CASP3 FGFR4 UBE2A HDGF HDAC2 BCKDHA CELA2A SSR1 EGR1 POSTN FHIT MAN2A1 HMMR COL1A2 IFNAR1 VDR CXCL10 CDK13 ERCC3 FGF7 N4BP2L1 PLA2G6 OSTF1 NF2 TRIM26 PGK1 FUBP3 TSC22D1 CD8B HK1 GAS6 GLRX MSH3 CHD1 XRCC5 PGF MAP2K2 BMP8B DAD1 IFIT1 MYBL2 RBBP6 TNFSF10 BHMT NPAT TPBG NFKBIE CCL16 GTF2B HCK IGFBP2 COL4A2 VCAM1 IFNGR2 BNIP3 TLK1 POR AKT1 IKBKE KPNA3 IL1B PCDHGC3 SEMA4D IL13RA2 KRT7 LRP1 SDC1 CTNNA1 PAK1 TNFAIP6 FPR1 BIRC3 MAPK4 TIMP3 CORO1A ING1 ADA ADD3 PTGES IGFBP6 PLAUR FADD ATR TRAF2 THBS4 UVRAG IFNG AKAP1 KRT5 ESR1 ZBTB14 EMC3 PRMT1 NKG7 FOSB OPCML VEGFC PMS1 G6PD PLA2G1B GBP1 DAG1 PPP2R5A

Column: 2043-9113-1-36-S4.XLSX-S4_S5-Gene_Symbol
Genes (432): CXCL10 MX1 COL1A2 ALKBH1 POSTN GTF2B COL7A1 UROS ADD3 STK4 MAP3K14 BMP4 VCAM1 NRG1 GMFB FAS DAD1 ERCC3 RELA SOD1 GRK6 STAT1 SEMA3C ITGA7 NF2 BDNF GBP1 HK1 PHB2 GSS IFIT5 CHL1 TNFAIP1 PLAUR CXCL12 IL13RA2 RRAGA IL18R1 PRDX6 TSG101 SERPINB2 VIM CENPF THBS4 TESK1 RAB36 DYRK4 KRT7 PTEN RHOG GSTP1 TNFAIP6 PRAME EPHB6 PRKDC CUL2 PAAF1 INSIG1 LITAF CD8B NFKB2 BHMT ING1 MAPK14 ITGAE PDGFRA XRCC6 MMP1 CTNNA1 PXN PPBP TFAP2C LIF MCL1 PCSK7 BSG ELF4 ZBTB14 EFNB3 PTK2 AIM2 ADAM9 TNF LONP2 MAP2K2 GLRX SH3BP2 ODC1 XPO1 PGF SOD3 DSP PRIM1 G6PD PFN1 P2RY14 PLK1 POR FGF2 DYRK3 STAM AKT1 EGR1 BIRC2 EPS8 WT1 NTRK3 HMGB1 MMP7 DMD STAT4 MFNG NSMAF CD9 PLAU FOSB OSTF1 MAPK4 KRT19 TPR MYD88 CEACAM6 HLA-DPA1 VDR LRRC17 GAS6 MAPK7 ARHGAP1 CDH18 APC PTGES CHEK1 MAPK10 A2M CDC7 GSTO1 GSTA2 TOPBP1 HSF2 DAPK1 IL1A THBS2 IRF1 COL6A3 IGFBP6 ARHGDIB TPBG CASP7 TUBA1A XPC VCL SUMO1 BCAT2 IFNAR1 LCK HCK STK25 NME4 GPR19 ERCC1 GRSF1 AMFR MMP12 STAT3 CDC37 ITGA3 GDF10 DYRK2 ESR1 TUBA3C NGFR GSK3B N4BP2L1 TGFBI MDM2 NOLC1 HCAR3 CXCL9 CLK2 GNAI2 CD82 DNASE1L3 GNG10 CCND2 FPR1 EIF3I ATR CDH2 MAP4K2 ACTA2 IL1B DENND2B IFI30 FGFR3 GYPA SPINT2 ADCY6 UMPS KRT4 CDK16 NOS2 UBA7 DAXX FOS ITGB5 TIMP3 STK24 GLOD4 CELSR2 NOMO1 IL16 COL4A2 JAG1 MMP9 LRPAP1 CASP3 IFNGR2 RARB TP53I11 UVRAG CCL16 RHOH KRT18 TRAF5 PMAIP1 NFATC1 IL24 BMP5 NKG7 GTPBP4 PCDHGC3 ILK EGFR KRT1 CELA3A TFG AXL DPYD TRAF2 AKAP1 KRT10 OPCML NFIL3 IRAG2 GYPB ERCC5 CHD1 NINJ1 BCL7B CCN1 SEMA4D TNFSF10 COL16A1 PGK1 RAP1A POLA1 BNIP3 MKRN2 BMP1 ABCB1 DFFA LUM CD86 THPO MX2 PDGFA GSTM4 LAMB1 LRP1 IGFBP2 SGK1 PKMYT1 AP1G1 MSH3 FADD ATP5PB RPS5 CDK5 PLA2G7 RRAGB SDC4 NUBP2 CXCR6 UBE2A HDAC1 TGFB1 BMP8B PLA2G6 COPS2 CDC34 ADA AKAP12 CNTN2 NEDD4 KRT20 PAICS RFC4 MGMT PTCH1 EIF2S2 YES1 SEPTIN7 DUSP8 MMP3 AMPD2 ARPC2 EVPL PTPN2 TP53BP1 TYR DRG1 PA2G4 CHGB GNAI3 CCN2 LAMC1 KRT13 RAC1 PMS1 ITGAL MAP2K6 CGRRF1 DNMT1 MET CDC25C ENC1 DLK1 DNAJC15 HBEGF CD59 CLDN10 CDH17 HDAC2 HMMR TP53 CTSL CALCOCO2 BMP6 FGF7 CFLAR RAD51 MAP3K4 GAPDH RAD23B SPINT1 FGF1 MDH1 BRCA2 CSK PNPLA4 CASP1 PNP ACVRL1 TSC22D1 SFSWAP RHOA PLA2G1B CSNK2A1 LNPEP SLAMF1 EFNA1 PLG PLAT CCNH CDH6 COL4A1 NFKBIE EDN3 PPARG TRIP6 BCKDHA PRKAG1 FGFR4 ITGB4 RBBP6 RRM1 PDCD10 MYBL2 GTF2H2 DAP TRAP1 RAB2A XRCC5 CDKN1B MAN2A1 CD22 VEGFC IL15 KRT14 HDGF E2F3 KDM5B F2R MAPK6 COL8A1 PPP2R5A LDHA BTG2 PRDX3 IMPDH1 CASP10 GRIP1 BCL2A1 GMPS PAK1 RELB MLF2 CXCL8 ARID4A NME1 TLK1 RBBP4 POMZP3 KPNA3 ALDOA GNLY FUBP3 FGR NPAT MGST2 NFKBIA PMP22 RXRA SDC1 EMC3 EPHB4 GSPT1 BAK1 FCGR2A LAMA4 GNL1 ERBB2

Column: 2043-9113-1-36-S3.XLSX-Common_Gene_Set_CGS-Gene_Symbol
Caption: was performed on the integrated gene expression values of this unified dataset (Additional file **3**)  Additional file 3Unified dataset after data integration. The list of the 490 genes, common in all experimental platforms and replicates (CGS) and their corresponding fold change ratios per experiment. Data integration was performed after (i) matching the reporters on the two microarray platforms through UniGene Cluster IDs, and (ii) applying a cross-platform normalization approach  Click here for file
Genes (483): RARB AMFR LRRC17 ARHGDIB THPO CGRRF1 NOS2 RXRA CDC7 TLK1 PNPLA4 CDK16 KIT N4BP2L1 IKBKE DAXX CDH17 NFKBIE MLF2 HCAR3 AMPD2 FOS BSG LCK TP53BP1 CXCL10 ITGAE SH3BP2 ITGAM APC CELA2A RFC4 UVRAG IFI30 BCL2A1 FGR BCAT2 OSTF1 PHB2 DENND2B AKAP1 G6PD PPP2R5A COL4A1 WT1 MFNG IFIT1 LAMA4 MKRN2 CD86 EIF3I NFIL3 AXL IRF1 NFKBIA PTPN2 KRT14 NF2 TGFB1 HBEGF GRK3 IL18R1 ZBTB14 STAM EVPL ITGB5 ADD3 MSH3 DFFA LDHA CAV1 PLAT ELF4 BMP4 NFKB1 BMP5 CFLAR CCND1 FCGR2A NOLC1 GSPT1 COL6A3 RCC1 CTNNA2 SUMO1 CELA3A MET FPR1 GTPBP4 MMP3 KRT19 ARHGAP4 TCEA1 IGFBP6 UBA7 MMP12 FADD IGF2BP3 RPS5 TUBA3C TYK2 EPHB6 NUBP2 ODC1 MCL1 PMS1 CCL16 DNMT1 MAP3K4 TRIP6 PMAIP1 PRAME CHL1 PRDX6 GAS6 RBBP4 HSF2 FAS LAMC1 PRDX3 FGF2 DAG1 CXCL9 ING1 ARPC2 SOD1 PXN GTF2B STAT3 PFN1 ATP5PB TGFBI CHD1 TRAP1 RRAGB CNTN2 IMPDH1 BIRC2 MAPK10 CD34 HLA-DPA1 F2R RHOG GDF10 SDC1 MMP13 GSS GPR19 GSTT1 TYR RAB2A KRT4 GYPB ITGA3 FGF1 DYRK3 TRAF5 TP53 BCL2L2 ERCC1 PPARG CTNNA1 TPBG IMPDH2 MX1 CCNH GSTA2 COL7A1 ITGA7 PMP22 RAP1A IFNG TP53I11 BHMT MADD CHGB SFSWAP BDNF DRG1 IL15 XPC DAPK1 PLAUR ESR1 IGFBP2 TNC CDH3 ADA DSP IFNAR1 NTRK3 COL8A1 VDR GMPS BCL2 MAP3K14 LAMB1 RAD51 KRT10 THBS2 IL24 IL1A RHOA TRIM26 ADCY6 CD9 NKG7 HK1 NFATC1 POLA1 KRT1 PLAU XRCC5 HMMR MGST2 KCNN3 IL16 MMP1 NME4 STAT4 GRIP1 IFITM2 SPINT2 COL1A2 MMP7 PDGFRA ITGB4 LITAF BMP8B CASP10 TNFAIP6 STK24 TAGLN UBE2A CXCR6 CDC37 FGFR4 DAP GYPA MGMT ACTA2 KDM5B TIMP3 GMFB ABCB1 AP1G1 CD8B DMD GLRX ARID4A DUSP8 EMC3 ATR IRAG2 XPO1 KRT18 NPAT KPNA3 GSK3B IL13RA2 CSNK2A1 LRPAP1 CD59 KRT13 LNPEP ENC1 FGF7 OPCML IFNGR2 BMP1 ERCC3 PLA2G1B VIM CCN2 CDH6 TUBA1A MAP2K2 TESK1 EDN3 PRMT1 GNL1 MMP14 PTEN GNG10 CDK5 EFNA1 CDC34 ERBB2 DYRK2 BNIP1 DPYD NFKB2 RELA VCL ALDOA CDH2 SIAH1 EGFR CDH18 SGK1 TBCC POSTN TSC22D1 RAC1 HDAC1 EPHB4 RAB36 ITGAL PDGFA INSIG1 LRP1 MAPK7 MDM2 AIM2 EGR1 XRCC6 LIF AKT1 RRAGA LUM MMP9 BTG2 PLA2G6 CDKN2C CLDN10 EPS8 TFAP2C CORO1A CUL2 JAG1 CDC123 KDR COL16A1 PA2G4 PTCH1 PRKDC DNAJC15 BIRC3 MYD88 TNFAIP1 CDK13 P2RY14 SLAMF1 PPBP UROS PGK1 EIF2S2 TNF PTGES MAPK6 CALCOCO2 SERPINB2 PDCD10 E2F3 GNLY RBBP6 MYBL2 GRK6 SSR1 CCN1 TXNRD1 POR SEPTIN7 THBS4 MAP2K6 RAD23B BCKDHA CTSL NME1 SDC4 GNAI3 AKAP12 AREG PRIM1 ALKBH1 GSTM4 ILK IFIT5 PLA2G7 COL4A2 GSTP1 CASP3 PAAF1 IRF3 SOD3 MX2 DLK1 ARHGAP1 MAPK4 BAK1 RRM1 PTK2 TOP1 CDC25C ACVRL1 STK4 CD22 STK3 PAICS BRCA2 VCAM1 SLC25A5 FOSB FHIT BIRC5 RHOH PGF PRKAG1 CHEK1 KRT5 PAK1 TRAF2 CXCL12 SERPINB1 DYRK4 YES1 POMZP3 GRSF1 CELSR2 PLG CASP1 CDKN1B CD82 COPS2 ERCC5 NINJ1 BCL7B CXCL8 SEMA4D PNP PKMYT1 UMPS MAPK14 CENPF PCDHGC3 SPINT1 RAB40B DAD1 TNFSF10 CEACAM6 CLK2 MDH1 NRG1 HSPA4 KRT20 PLK1 TSG101 NSMAF A2M SEMA3C BMP6 NOMO1 ADAM9 NEDD4 IL1B TFG FGFR3 FUBP3 EFNB3 HCK GBP1 HDAC2 STK25 MAP4K2 TPR KRT7 RELB CEACAM1 CASP7 GLOD4 MAN2A1 TOPBP1 BNIP3 CSK PPP3CC DNASE1L3 NGFR GNAI2 VEGFC CCND2 GSTO1 ENDOU HMGB1

Column: 2043-9113-1-36-S6.XLSX-SD100-Gene_Symbol
Caption: Figure 3, the k-means clustering is presented, illustrating the seven clusters derived (Additional file **6**)  Additional file 6Cluster membership of the top 100 genes with the highest standard deviation. The list of the SD100 gene set, along with the list of genes per cluster showing similar expression profile according to cluster analysis  Click here for file
Genes (99): CNTN2 BIRC3 ERCC1 CTNNA2 CDH18 PFN1 IRAG2 HSF2 CELA2A RAB2A BAK1 DLK1 ARHGAP4 MLF2 VIM RRAGA TCEA1 PTGES MAP3K14 CCND2 DAXX ACVRL1 CD34 STK3 BCL2L2 AREG CHGB IFNG E2F3 BMP5 TP53I11 NOS2 MADD SERPINB2 IFITM2 COL6A3 IGF2BP3 SERPINB1 PAICS CDK13 TRAP1 TNC DAPK1 MX1 ENC1 DYRK3 GRK3 ADAM9 TYK2 GSK3B CORO1A DAG1 G6PD KIT CEACAM1 YES1 KRT5 IMPDH2 TXNRD1 PLG CCND1 ITGAM RCC1 CDKN2C BMP4 SEMA3C FHIT PHB2 CSNK2A1 BHMT MMP14 IFIT1 CASP10 TRIM26 KRT4 MMP13 PPARG LAMB1 TNFAIP1 HSPA4 IL24 CDK5 BIRC5 RAB40B PDCD10 SSR1 SH3BP2 PPM1D NFATC1 CDC123 CD22 MMP7 KDR FGF7 BSG MCL1 GSTT1 CASP1 ENDOU

Column: 2043-9113-1-36-S6.XLSX-clusters-Cluster_2
Genes (11): ENC1 PLG ACVRL1 CEACAM1 DAXX CD22 MMP7 GSK3B KRT4 CDK5 COL6A3

Column: 2043-9113-1-36-S6.XLSX-clusters-Cluster_3
Genes (14): HSPA4 IFITM2 IRAG2 ARHGAP4 CASP1 PPARG HSF2 YES1 DAPK1 DLK1 IGF2BP3 CSNK2A1 RAB2A PHB2

Column: 2043-9113-1-36-S6.XLSX-clusters-Cluster_4
Genes (25): CORO1A CHGB IMPDH2 TYK2 NFATC1 ADAM9 FHIT PTGES BAK1 VIM SEMA3C DYRK3 ERCC1 CD34 RCC1 TP53I11 PFN1 PAICS KIT MMP14 ENDOU CASP10 CELA2A BHMT BSG

Column: 2043-9113-1-36-S6.XLSX-clusters-Cluster_5
Genes (17): RRAGA GSTT1 ITGAM CTNNA2 KDR SERPINB1 GRK3 IFIT1 BIRC3 CCND1 IFNG CDH18 CDKN2C CDC123 TXNRD1 CDK13 BCL2L2

Column: 2043-9113-1-36-S6.XLSX-clusters-Cluster_6
Genes (10): FGF7 BMP5 PDCD10 TNFAIP1 MAP3K14 NOS2 G6PD SERPINB2 TRAP1 MCL1

Column: 2043-9113-1-36-S6.XLSX-clusters-Cluster_7
Genes (18): PPM1D MX1 KRT5 CCND2 BMP4 MADD IL24 DAG1 STK3 TCEA1 TNC LAMB1 SH3BP2 MMP13 MLF2 BIRC5 CNTN2 E2F3
